Gene lists read by software from the paper's tables and supplementary files (Rummagene). Names were converted to human gene symbols, whatever the organism studied; row order is not kept.

Genes (6): APC, MLH1, MSH2, MSH6, MUTYH, PMS2
Column: 12920_2023_1469_MOESM1_ESM.xlsx-Sheet1-Gene_refGene; 12920_2023_1469_MOESM1_ESM.xlsx-Sheet1-gene
Caption: In the analyzed CRC susceptibility genes APC, MLH**1**  Additional file 1: Table S1. A list of the considered variants and annotations

Paper: PMC9987090
